Paper: PMC9122264 (part 4 of 7)
Gene lists read by software from the paper's tables and supplementary files (Rummagene). Names were converted to human gene symbols, whatever the organism studied; row order is not kept.

Column: mmc5.xlsx-Mac_subcluster_9-Gene-ID
Genes (1098): CLEC12A, MAFB, NOTCH2, TMEM87A, ZBTB18, MICU1, OTULINL, MOB2, FBXL3, CCT5, EEF2, MMP14, GPR141, MYD88, VAMP5, MERTK, CADM1, SNRPD2, F13A1, PRPF6, HVCN1, CPQ, LTA4H, ETFB, AP2S1, TNNI2, SLC11A1, CLIC2, IL18BP, GZMB, ANXA5, RHOG, MTPN, SLC7A7, IKZF1, TNFSF13, GNG10, C1QBP, IFNGR1, OSGEP, COXFA4, ITGB1, FBXO34, STK38L, UBE2J1, ITGAM, NDUFB4, PPM1G, SUSD6, SLC44A2, CAP1, RAB24, TNFAIP3, RPL10A, R3HDM2, ACO1, SUN2, ARHGAP4, GAS7, TSC22D3, AZU1, ARHGAP10, DNASE2, PTPN9, RASA3, CLEC5A, DOCK2, TNFRSF1B, HSP90AB1, CBL, RACK1, RSL24D1, FAM13B, GNS, CDKN1A, NUDT21, RGL1, PLTP, DHRS7, TCEAL9, FCER1G, SERPINA1, PIP4K2A, ASCC3, CNOT6L, KLF10, GADD45B, DEDD2, DDX21, ID3, RBPJ, MEF2C, SNX10, RGS18, CD37, CIRBP, STK38, ERAP1, BIN1, UBE2R2, PSMA4, EP300, NEURL3, SLC2A3, TNFRSF1A, M6PR, MT-CO2, GAPVD1, CD300C, BCL2L1, MT-ND5, AKNA, EEF1A1, GSAP, CD163, MCTP1, SOS1, GRN, FCGRT, ICAM3, S100A8, CCNT1, CD180, TREM2, SCIN, ICAM2, STAG1, CYRIA, XYLT1, PPA1, LAP3, SLC43A3, GPR84, FCGR2A, ATP6V0A1, POU2F2, LYN, ADD3, FOXJ3, TGM2, LACTB2, NACA, MIF, CALM2, CDKN1C, DMAC1, GMFG, RALA, ITGAL, SIGLEC11, CTBP2, ALAS1, CD44, SEMA3C, MEFV, KLF7, BRI3, PLCB1, ARRDC2, ZNF318, HDAC5, HACD4, PLA2G15, IFI44, TCN2, RECQL, IRF8, GLO1, IRF2BPL, IFI44L, GRK6, DENND3, PXDC1, SH3GLB1, IKBKG, ERLEC1, SREBF2, FRMD4A, GCC2, SLC38A6, SASH3, SRI, BHLHE41, NT5C3A, SLC16A3, NOCT, NDFIP1, TAOK3, CIB1, OGFRL1, RPIA, CASP1, CD302, LFNG, TNFRSF21, ACAP2, UBE2B, APOBEC3A, ATP2B1, MGAT4A, GM2A, NACA2, REEP5, MEGF9, SMIM3, PCBD1, STIM1, ANXA1, GRK2, TUBA1B, PKIB, RGS10, CTSD, GSPT1, EIF4B, NLRC5, CD9, PTGER4, RBX1, SH3BGRL, STK17B, PHTF2, MMP2, DOP1B, GPS2, TAGLN2, TMEM18, SERP1, TXNIP, CD84, RFC1, TNIK, VPS36, ITGAX, PPARG, SCARB1, ARHGAP18, PPIB, PRKACB, FCHO2, WNK1, TOP2B, RCOR1, THBD, SPTLC2, PLK2, EIF4G2, ASPH, MAP4K4, SEMA4D, LGMN, DPYD, GZF1, SPN, PHIP, ERO1A, VCL, ATP5MG, APOBR, TREX1, TMEM86A, APOBEC3B, SLC40A1, SWAP70, MILR1, TFRC, PLP2, PUM2, ZNF331, GPR34, ATF7IP, RGS2, NR4A1, SUCNR1, NR1D2, CHI3L1, EIF4E3, GUCY1A1, TPI1, MSN, MAPRE2, ADIPOR1, CLN3, PDE4B, COLEC12, KHDRBS1, INPP5F, ICAM1, HCLS1, CD40, WARS1, IGSF6, PCGF5, BCL2, RAC2, PAQR8, GCNT1, XBP1, SMCHD1, NIBAN1, TTC39B, OLFML3, RNF135, NCEH1, PCNP, SQSTM1, ZFP36, HERPUD2, ITGA6, CDC42EP3, MAP2K3, VPS13B, PPP1CA, MPC2, CTSS, ACTN1, ACYP2, RAMP2, SOD2, PLGRKT, SLC7A8, STAT6, ABCG1, CMTM6, CSK, SMARCA5, PPP1R12A, ATP5MF, P2RY10, CDC42SE1, APOL4, VEGFA, PHLDA1, OAS1, ELOVL5, GAPDH, DST, CD69, AZIN1, KAT6A, LY6E, HES1, USP14, VAPA, SAMD9L, EVI2B, TMEM170B, RILPL2, IL7R, TFEC, BRD9, ARL5B, TMEM123, MPEG1, PKN1, BNIP3L, RB1, HEXA, ETV3, RNF213, PPDPF, HCK, P4HB, ADAP2, STK24, YWHAH, DBI, CD300A, SULF2, TOR1AIP1, MT-ND2, CASP3, KMT2C, CCDC88C, IL10RA, IFI6, SPI1, MS4A7, HSD17B14, MBD2, APP, NPC2, EMB, NIPA2, SNRK, MYO5A, CFD, DUSP5, ATP1B3, PRXL2A, ABHD12, GUCY1B1, IL16, ATP6V1B2, GADD45A, IFI27, RDX, PTTG1IP, TET2, AFTPH, METTL21A, NUP210, LPGAT1, CDC42SE2, EIF2S3, RELT, NUFIP1, NCOA3, SASH1, GIMAP4, DPM3, CTR9, TTC7A, EREG, TENT5A, IRAK3, S100P, PKN2, SIGLEC12, SLC29A3, SIGLEC9, OSBPL11, PTGES, DDIT4, TCF7L2, KIDINS220, CD48, ARHGAP25, IDI1, HCST, DUSP6, ZYX, APOC4, RASGRP2, TUBA1A, CPPED1, PPT1, NDUFA1, IL4I1, MAPK14, CUL1, SCAMP2, NDUFS8, MOSPD2, RAB10, IDO1, RGCC, KRAS, PLXNB2, KCTD12, SERPINE1, NFKBIA, AREG, DAB2, ENTPD4, ARAF, LNPEP, TBC1D10C, TMEM140, NEK6, ARL6IP5, LITAF, KLF6, SMPD1, DYNLT1, RPL7, CD86, IL18, OASL, ZFC3H1, CREM, RBCK1, SLC39A10, PLAUR, KDM5A, CCDC12, SLC18B1, S100A9, TOB1, DAPK1, CIAO2A, RAB20, HIPK2, CTSC, PLD3, PGAP6, PRCP, DBNL, CAPG, TPPP3, RAB13, FAM53B, CLIP1, TUBB6, MT-CYB, DOCK11, YWHAZ, IER2, TIMP1, RRAS, ITGA4, CMKLR1, RGS19, PTP4A2, PDIA4, EDEM3, CDH1, UCP2, USP3, NFAT5, PARP4, RPL23, IER3, CCDC69, LIPN, FRYL, DUSP23, SIRPA, BASP1, CPD, HBP1, LIMA1, ANG, LIMS1, CANX, USP34, CX3CR1, TXNDC17, SGMS2, SMNDC1, MAP4K2, ISG20, LYPLA1, GLUL, TM9SF4, MT-ND1, ATF6B, CYTIP, AHR, ARAP1, WASHC4, TMEM150B, RIPOR2, NAA10, MAN1A1, ACTR2, TBXAS1, PLEC, IGF2R, SYAP1, PRDX5, BID, PHF3, AKT3, PEBP1, ARHGAP45, RPS6, AGTRAP, IFI16, BTG1, NUDT4, BCL2L14, PLD4, MAPKAPK3, HECA, PPP2R5C, GABARAPL2, PSD4, FDX1, CSTB, BCL3, UBD, ZMAT3, IRAG2, SGPL1, DDOST, DENND1B, P2RY13, ZNF703, INPP4A, AKAP13, CAT, FCAR, AIF1, INSIG1, ATF3, FRMD4B, TNRC6B, IPO7, MGST3, RESF1, FTL, MARCO, METRNL, TMEM14B, ATP6AP2, CHCHD6, MYADM, HERC3, PRELID1, CEBPB, TMEM35B, ZNF581, SLA, RSF1, RAB30, IGBP1, PHF5A, ADD1, FCGR2B, CYTH4, RGS1, COPS9, LILRA5, RYBP, HIF1A, DEGS1, TYROBP, CDC5L, SLAMF8, GNB2, DCP2, ITPK1, FGR, ORC6, RBM42, CCPG1, CLIC4, SCAMP5, ATP1A1, CSNK1G2, RASSF4, BLVRB, TMEM144, ELF2, CREG1, RNF145, MKRN1, LPL, SAMSN1, BATF3, SCD, LHFPL2, FLII, TMSB10, EPSTI1, PIKFYVE, CDC26, SDCBP, PSME2, SLC12A7, CEACAM3, TOPORS, CTSZ, ATP1B1, TMOD3, MAP3K1, PTX3, RAP1B, TGFBR2, SAT1, TRANK1, RAB31, PABPC1, MTSS1, CTSH, THEMIS2, TUBB, C3, UBC, EIF3H, EIF1, NDRG1, NR4A2, DOCK5, FPR3, BNIP2, FBXO11, PTPN6, BANP, CP, RBM3, ATP6V0C, KLF4, DNASE2B, SEC11A, GNA13, FMNL1, MPP1, ADAM10, TMSB4X, SIRPB2, DYNLL1, MORF4L2, ABHD5, IRF1, PTK2B, HERC1, ZC3HAV1, LIMD2, SERPINB10, ANKRD13A, YPEL5, ECHDC1, EGLN3, TLR4, PLAC8, NRP2, ACAA2, LAMP1, NUDT16, ETHE1, SPEN, NUDT14, ZC3H13, RHOU, GSTP1, CORO1A, CIITA, TLN1, IGSF8, PECAM1, NCSTN, STAP1, TMEM176A, LILRA4, TCEAL4, PELI1, TBC1D4, ATOX1, ARL5A, IGFLR1, MIDN, IL15, RCSD1, YBX3, RARRES1, HEXB, ITGB2, TPM3, ARHGAP15, MARCKS, CCDC88A, NAP1L4, ANPEP, GLA, BIRC3, SLAMF7, PLAAT4, L3MBTL3, FMNL2, ATG3, EHBP1L1, SGK1, RBM26, CPVL, DES, OSM, MYO1G, UQCC5, RBM47, CASP7, CD55, NOD2, PDSS1, ALCAM, SLC1A3, CCR1, ZBTB21, FOLR2, RNASET2, IL1A, CCNI, FCGR1A, PECR, AKR1B1, YIF1B, ARRB2, ADAM28, CD68, IFI27L2, NPTN, SRGAP2, S100A4, ATP5IF1, SHTN1, RPS23, LAMP2, OSBPL2, LSM14A, SCN1B, ALDH1A1, ATP6V1F, RPS16, POLR2A, MFNG, PAG1, KLF12, TNFRSF14, MT-CO3, AP2M1, ANTXR2, CYFIP2, BST2, TIPARP, PROS1, TMED10, CDC123, SERPING1, RPS6KB2, TSC22D1, PEA15, FTH1, DNAJC10, TNFAIP2, RNF144B, RARA, ANXA11, DNAJB1, PSTPIP2, RHOF, PGRMC2, BHLHE40, REL, WASF2, CD53, TBC1D1, LST1, ULK2, ACP5, LARP7, CSF1R, RICTOR, NUCKS1, ARL6IP1, FUOM, TPM4, ID2, CCL5, ADAM9, THBS1, CORO7, LY75, GLIPR2, RASSF5, PTEN, RASSF1, ATP5MK, VEGFB, JAK2, SEC14L1, VAT1, CDKN1B, SNRPB2, CREBBP, PFN1, RNF149, S100A10, BEX3, MED13L, AXL, SLU7, WSB1, PYGL, ELF4, GYPC, IRF2, DAAM1, NCF2, HEBP2, AKR1A1, EHD1, GNPDA1, SVBP, CORO1C, SHOC2, STAG2, SIGLEC1, ARPC5, GSN, SENP6, CTSA, PEPD, ATP6V0E1, SLC1A5, CNDP2, PPP1CB, LRP10, MT-ATP6, ABI3, MITF, LGALS1, HERPUD1, PGD, TNFRSF12A, EML4, ECM1, CARS1, PPP3CA, PRKCSH, CAPZB, STK10, ADCY7, ENO1, OSER1, TOM1, YWHAQ, HERC5, SUMF2, ZNFX1, ZNF22, FOSB, SSR1, TPR, UBXN1, HMGN1, FFAR2, CREBRF, SLC35A5, UBE2L6, GRB2, ATF4, MRPL14, ASAH1, COTL1, SH2B3, MGLL, MYO1E, GPX4, RNASE4, CELF2, CTTNBP2NL, TKT, C2, SAMD9, TMBIM1, NAAA, KLF3, JOSD1, TOR3A, ACLY, EMILIN2, IL2RA, NFKBIZ, ATP2B4, SLC2A5, FLNA, NR1H2, APOC2, H3-3B, GRK3, CFP, RC3H2, RTF1, SENP2, LAGE3, FGL2, CD52, SLC44A1, ZDHHC20, FAM110A, ALOX5, YWHAE, SLCO2B1, CD93, ADAMTSL4, ZNF426, STMN1, PSMA7, FLI1, EFR3A, RC3H1, PLAU, MSR1, CBX6, RPL6, TRIB1, SMPDL3A, LXN, STX3, GLYR1, CEMIP2, FKBP15, PIK3CG, SIK1, ACAT1, CD81, LSP1, ARHGAP30, HK3, ABCA1, RPL4, HEG1, PSAP, CD300LF, ATP5MC1, VMO1, VSIG4, VCPIP1, CHCHD10, GRIPAP1, WSB2, PNPLA6, REEP3, CTNNA1, TSPAN4, CD47, CAMP, EIF2A, ALOX5AP, TCIRG1, UBB, SSH2, SNX20, KLF2, PGK1, CAMKK2, CKS1B, PSEN1, PLBD1, AHNAK2, NLRP3, CLEC6A, SP110, PHF20L1, KLHDC8B, WAS, ATP11B, CAMTA2, GPR65, ARHGEF6, LILRB4, MMP19, NR1H3, NDUFA3, MBNL3, CLEC4A, LRRC25, TMBIM6, STAT1, TAMALIN, VAMP8, IL13RA1, ADA, TGFBR1, PIGS, DUSP2, MAGOH, CTSB, SERTAD1, SREK1, SYF2, CCL3, SPATA13, KIAA0232, LYST, SLC25A37, GANC, DCAF7, BAZ2A, FAM20C, FPR1, OSTM1, RAN, NBR1, NOP10, TAP2, PPM1B, HAVCR2, CD59, S100A11, NEDD9, OXSR1, RP2, CARD16, IFI30, BZW2, PLVAP, SDC2, VOPP1, EIF4EBP1, NFE2L2, PLCL2, ADA2, TNS3, CRLF3, TSPO, PTPRC, TNF, CSF3R, PTPRE, HMGN3, S1PR4, P2RY12, PIK3AP1, LMAN1, ATP5MC2, SLC24A4

Column: mmc3.xlsx-B_cells-Gene_ID
Caption: we analyzed 109,584 cells, resolving 13 general cell types (Figures 2A, 2B, and S2A–S2G; **Table S2**)  Table S2. Canonical cell type enrichment gene list: 13 cell type clusters, related to Figure 2
Genes (802): CLEC2B, CANX, SESN3, OSTM1, ZNF107, KLF2, S1PR1, BMP2K, PRCP, NACA, GMFG, MAN1A1, SAMD9L, PDIA4, RNH1, NPC2, TYMP, ATPSCKMT, C3AR1, LCP1, SQSTM1, LYZ, TYROBP, C1QB, TGFBI, SURF4, RMDN3, GPR65, CD83, AKAP5, CALR, CXCL9, CSTB, SPOCK2, DSTN, RPL10, TMEM154, CRIP1, UBTF, RPL30, TUBA1A, HSP90B1, SETDB2, RPL39, EIF3K, NAP1L1, MX1, RPS28, IDO1, FCRLA, RPS26, ARL5B, RPS29, TMBIM1, RORA, RNF138, LAT, GPR183, CCDC167, HMGA1, CASP3, KLF4, SYTL2, GPR18, EIF1, RPS23, RRBP1, RPL18, RBPJ, MAPKAPK3, PSAP, CPVL, GPCPD1, GLRX, MAPK6, RPS3A, JUNB, CITED2, PRDX1, CD300LF, HEXA, NSA2, RGS19, SPCS3, B2M, S100A6, TNFSF13B, RGCC, PKIG, CD2, SP110, PPA1, XBP1, MAPKAPK2, PSMA7, LSP1, AHR, SERF2, SELENOS, SOAT1, GNG10, ANKRD13A, IRAG2, CPA3, NUAK2, ASAH1, TUT4, IRF1, CTSD, TXN, ITK, FAM76B, VPREB3, MGST3, PIKFYVE, ERO1A, CXCL16, RNASET2, CAPZB, HMGB2, PLEKHF2, CIRBP, RPS17, PPTC7, SERPINB9, CNIH4, FUCA1, CD63, REXO2, ZNF395, SERPINB1, IL6ST, APOBEC3C, RPS13, SRSF3, TLR4, PLEKHA2, ZNF331, FAU, DRAM2, CCR6, DDIT3, ADI1, CD19, IER3, RBMS1, SERPINA1, CD8A, SP100, JMJD1C, TRAF1, GADD45A, FGR, RNF130, OARD1, VAT1, ABLIM1, FCGRT, TSPAN3, SDC2, TNFRSF1B, NUCB2, RPL13A, BRI3, PRF1, PSMA4, PFKFB3, INSIG1, GZMK, GIMAP7, OLR1, TRA2B, HIP1R, SLC6A6, AGTRAP, HEXB, POLR1H, CARD16, PDE7A, RPL24, GIMAP6, TCF4, RPS7, INPP5D, FCMR, NDFIP1, AIF1, CTSS, PTPN6, CDCA7L, KCNA3, FABP5, IDH1, PDE4D, RPL15, IGSF6, STING1, ITPR1, CALHM6, RPS27, SKAP1, ELOB, SH3BGRL3, PIK3AP1, DNAJC1, LGALS1, CTSC, CD3E, EEF1G, PARP8, MIF, OAZ1, GPX1, NEK7, WASHC4, PLD3, FXYD5, RPL32, TRANK1, RPL23, MT-CYB, RPS19, LPGAT1, SMAP2, BIN2, RUFY3, SYK, PRKACB, SOD2, SEC61B, BSG, TAGLN2, LGALS3, DNASE2, CD72, CD247, FAM3C, MEF2C, CASP1, NAMPT, DDIT4, IFI30, ZNF532, ARL4C, RPS24, GADD45B, UBE2J1, GDI2, CD68, S100A4, GRN, NIBAN1, HHEX, NFE2L2, ANXA1, MT-CO2, PYCARD, MFSD1, KIAA0040, KDM4B, RRM2B, DERL3, ALOX5AP, DRAM1, DNAJA1, GABARAPL1, HDLBP, TIMP1, ARHGAP24, NKG7, CD79B, CPD, P4HB, BCL2, REEP5, KMT2E, SMCHD1, CD84, ATG3, TNFAIP3, FUS, RPS12, EMB, RALB, MPP1, BHLHE40, IRF2BPL, CD3D, LPCAT1, SIPA1, SCIMP, GPNMB, RPL41, BCL10, BLK, CLU, MKNK2, GNAI2, ADA2, RPL35A, LAP3, SASH3, CHCHD10, NCF2, TNIK, APP, ATOX1, RASGEF1B, IL16, ICAM1, UBL5, GPR155, RPS20, CD6, HSPA8, CD36, CD37, SPATA13, POU2F2, FURIN, RPL35, FRMD4B, PLAC8, STX11, NT5C3A, S100A11, RPL9, RPL27, CCND2, IL13RA1, RPL5, SNX10, TMEM59, CD5, MED13L, RPL11, PGGHG, RPL21, TMEM131, CEP170, CST3, MBNL3, ARHGAP18, GZMB, MMP14, FAM107B, TGFBR3, UCP2, BLNK, LITAF, LRRK2, CD151, JCHAIN, NUPR1, PRSS57, SMIM14, OPTN, RPS5, SIGLEC11, LRP1, IL2RB, ATP5IF1, C2, DOK2, KLRB1, PTP4A1, TGFB1, ADGRE5, ISG15, SLC25A36, PDIA3, CCNG1, TNFSF10, DBNL, RPL6, CD1C, ZNF146, RPL10A, CLEC4A, HERC5, SAT1, P2RY10, ISCA1, HSP90AA1, RGS2, TXNDC17, FKBP2, LAMP1, MYCBP2, CFD, TLR10, C5AR1, CALCOCO2, KCTD12, CTSB, EAF2, RARRES1, ICOS, RPL18A, RGS10, APOE, CDKN1A, TXNIP, AFTPH, FBL, CD9, MT-CO3, SP140, MS4A1, RPS27A, ITGAL, TMEM131L, TSC22D1, CD3G, COTL1, RCSD1, LY96, BLOC1S1, RPL27A, OTULINL, IL7R, ID3, CAMK4, FCRL1, DUSP2, GSTP1, CLEC7A, RAC1, CST7, LIPA, IQGAP2, HOPX, CSF1R, FOSL2, RNF149, HVCN1, CALM2, FBXW11, RACK1, LYAR, DYNLL1, USP48, TMEM176B, PAG1, IKZF1, PHACTR1, ADAMDEC1, CREG1, NR4A1, SNX5, HCST, TUBB2A, FLNA, MT-ND4, ITGA6, PLCG2, STMN1, SCARB2, ARPC5L, PRDM2, IRF4, KBTBD8, HERPUD1, FCER1G, CCDC50, EGR2, TPP1, ZFP36L1, RPL12, MT-ATP6, ENO1, TMEM43, PLAAT4, DAPP1, CD14, SNX2, ARPC5, MPEG1, NDUFB1, LTA4H, FCRL5, NFKBIA, IL10RB, APOC1, ICOSLG, APOL6, IGF2R, GNS, DNAJB1, CLIC1, SLFN5, SRSF5, RPSA, SLAMF7, ACSL4, SWAP70, ITGAM, KLRD1, UVRAG, FCGR1A, ANXA4, GSN, BLOC1S2, SF1, TCP11L2, FOSB, UBA52, MAN2B1, HIF1A, TNFSF13, HSPA5, RPS6, MFHAS1, PRDM1, BASP1, MAP3K1, NCOA3, RAP1B, CD22, BANK1, SH3BP5, SELPLG, ATP6V0B, KRR1, GAPDH, LY75, USP36, RPS21, LCP2, TMBIM6, RAB30, PHF6, SS18L2, WARS1, LY86, UBE2I, SDCBP, NFKBIZ, TSPO, CPM, RPS16, RPL29, CNTRL, BNIP3L, AKR1A1, CTSZ, RTN3, ITM2A, DGKD, FTL, OXR1, MXD1, CMC1, CD47, SINHCAF, ITCH, TKT, ZEB2, SEL1L3, CD74, SSR1, PPT1, CCR5, CTSL, CSNK1G3, RPL19, RAB27A, MTIF2, TMSB10, TRIM38, EEF2, LRRC8C, RPL4, SCML4, EGLN3, PTPRC, GOLGA4, CTSA, NMI, RPLP2, ATP6V0C, CD28, ALDH2, TMEM243, ATP6AP2, COMMD6, GPRIN3, ETS1, DUSP1, SH2D2A, EZR, NGLY1, ITM2B, SLA, CR2, ATP2B4, TFRC, ZNF770, MTDH, HSBP1, CXCR5, TREML2, ITGAX, CEPT1, BST2, ELF1, FCHSD2, PIK3R1, ITGB1, FTH1, PARP1, RPL31, REL, EIF4G3, CD93, RPL38, STOM, LYN, SLC7A7, SORT1, ATF3, GNLY, G0S2, SLAMF6, SQOR, NAAA, IFI6, HSPH1, RPLP1, RALGPS2, NINJ1, SH3KBP1, CNPY3, PECAM1, VMO1, RPL22, FGL2, IL1B, PRKD3, CORO1A, PDIA6, DIAPH1, MS4A7, DNAJC19, PNRC2, CD44, LGMN, RNASEK, RABAC1, CCR7, DNAJC3, TBC1D9, CXCL8, GGA2, TAF7, ZBTB10, RPL7, CD86, LAMP2, FOS, FKBP5, AP2M1, NCF1, LPAR6, GZMH, NT5C, CCPG1, GPR171, PLEK, ACP5, C1QC, NUCB1, AHNAK, RPL28, PPP1R15A, DTNBP1, BLVRA, DBI, SIRPA, SH2D1A, SSR4, ACTG1, ZCCHC10, SP140L, RUBCNL, HACD4, CD4, AREG, EVI2B, PRKCH, PPIB, LMNA, RPS11, SH3GLB1, SRGN, MTHFD2, VIM, PLXNC1, GLIPR2, BTBD3, RPS8, CR1, MNDA, RPS3, ETS2, DUSP4, TOMM7, IFI16, CD8B, CLEC12A, CCL5, ZNF581, CD53, PSME2, RPS25, ANXA5, CXCL10, EGR3, BLVRB, ANXA2, GPX4, SYPL1, ALDH1A1, FYB1, SEC61G, DHRS7, YWHAE, OSM, BTG1, BEX1, DPYSL2, RPL13, SON, CAPG, ID2, PDCD4, SMAD7, ATP2A3, ARL6IP5, TPI1, RPS14, ITGB2, IQGAP1, FN1, TMEM50A, PLXDC2, SIGLEC10, PGD, BCL11B, STK17B, PAX5, S100A10, PLEKHJ1, SMC6, LIMS1, RNF13, GABARAP, SYTL3, RC3H2, TALDO1, MLEC, RPS10, ATP6V1F, AIM2, RB1, TSC22D3, ZFP36L2, YPEL5, STAP1, LIMD2, PFDN5, CLEC2D, KLF6, WDFY1, MARCKS, SGK1, MILR1, YWHAZ, HNRNPDL, PXK, CD40, RILPL2, TOB1, RPL14, ARHGAP15, JUN, TRAM1, ARID5B, CD59, WDFY4, EPC1, C1QA, ITM2C, LAT2, APOL2, GLUL, CD81, CEBPZ, PICALM, IL7, GIMAP4, ATP6AP1

Column: mmc3.xlsx-T-NK_cells-Gene_ID
Caption: we analyzed 109,584 cells, resolving 13 general cell types (Figures 2A, 2B, and S2A–S2G; **Table S2**)  Table S2. Canonical cell type enrichment gene list: 13 cell type clusters, related to Figure 2
Genes (1198): IL18BP, TOMM7, CYRIA, HOPX, PPA1, TMEM176A, IFNGR1, SERPINA1, ZFP36, CCDC167, RAC2, RETN, TALDO1, SRSF10, CD55, CD28, SCPEP1, ICAM1, HNRNPA1, NUP50, MBP, CTLA4, OLR1, STK4, ABRACL, CNDP2, NCOR1, SKAP2, LHFPL2, BPTF, GIMAP6, MPP1, PDE4D, SRSF7, BIRC6, SECTM1, LTC4S, ARHGDIB, CDK5RAP2, RALA, RAB20, NUCLEOLIN, RAB8B, RASGRP1, ZBTB38, HP1BP3, DGKA, FBXO34, FCAR, FNBP4, NFAM1, KLRF1, CAVIN1, RNF130, BMPR2, DDX18, RPL22, RAD21, FRMD4B, TCEAL9, RPL35, ATP2A3, FOXO1, NUDT14, THEMIS2, CHD2, ZC3H7A, SMG1, FKBP5, PA2G4, SIRPA, SAMSN1, SATB1, RBL2, CD86, CYSTM1, U2AF1, SENP7, IKZF3, TGFBR3, ARID4B, NR4A2, BANK1, RBPJ, RPA3, RPL10, GLUL, PLAC8, ATPSCKMT, SH3BGRL, LBH, RPS12, CTSD, IFIT3, NQO2, NR4A3, LYAR, CD9, DSTN, ATP1B1, ATRX, CD68, FOSL2, SON, SNX3, EPB41, CXCL10, TSPAN4, RESF1, TRAF1, HMGN3, INSIG1, ATP6V1B2, TMF1, TBC1D10C, PRKCQ, CSGALNACT2, RIPOR2, ANKRD44, RPL30, GNS, RASSF4, RHOF, BTN3A2, ST3GAL1, DDIT4, NEK7, ICOS, SLC38A2, PECAM1, TLE5, ZFP36L2, LAT2, NR4A1, SIGLEC11, SEMA4D, PITPNA, MAFF, ACSL4, TC2N, NFATC3, CTSH, PTPN12, CHI3L1, SMC4, MACF1, RASSF1, FTL, RNF4, LAMP1, GSN, SWAP70, SYNE1, RPL19, CTSC, PHACTR1, ARPC5, RPS17, RPS3A, RPS27, PLXNC1, WARS1, MTHFD2, TUBA4A, OAZ1, CAPG, HECA, UBE2E2, RPS11, FGL2, RGS9, CEBPZ, PCNP, MAPRE2, CD226, LRIG1, CLK1, CSF3R, PROS1, SDCBP, S100A8, STX3, PAK1, PIK3CB, CTSL, ITGA4, SHTN1, CD300LD, CIMAP1B, TMEM176B, ATP6V0C, GPX4, EIF4A2, MS4A2, SP3, MFSD1, HCST, TSC22D1, ARPC5L, GLIPR1, PTAFR, BAZ1B, CCSER2, TUBB6, RNASEK, LEPROTL1, TLR2, KCTD12, ZNF184, STAG2, DNASE2, BDP1, PBXIP1, RUNX3, TKT, STAC3, SUZ12, TRAPPC10, TNIP2, PTGER4, TCF7, IKZF1, DOCK10, RPL38, IGSF6, TLN1, CFD, ARHGAP30, ITGAV, CXCL16, IRAK3, VMO1, IL7R, MDM2, INPP4B, CTNNA1, GIMAP8, MILR1, TUBB4B, RPL29, CAT, NUPR1, TASOR, SPCS3, SCML4, AKR1B1, FABP5, FCGRT, BCL2, NCBP3, ATP6V0E1, EEIG1, CD96, PSME2, RAP1B, INPP4A, RGS16, ISG20, TBL1XR1, EEF1D, ARPC3, RHOQ, LSP1, AIF1, CD2AP, MAP3K1, SLAMF8, FURIN, CD247, FMNL2, MAFB, LSM14A, ITGB7, STX12, SGK3, EML4, PMEPA1, MPEG1, RGS18, UTRN, MAT2B, RPS15A, MRPL51, BEX3, DST, CD63, IFI27, DUSP16, SH3KBP1, HES1, RPL37, MMP14, NSD3, VEGFA, TMEM43, GADD45B, XRN2, SLC43A2, AGTRAP, C1QB, CLEC2D, CDKN2AIP, PLBD1, DAB2, FLNA, RPS3, NSD1, NHERF1, GZMK, YBX1, TOP2B, FLT3LG, SLC31A1, SGK1, RGCC, NRP2, RPS29, TRMT10C, CARD16, EAF2, BLVRA, PAG1, ATP11B, MLEC, ERAP2, ATP6V1F, PPP1R15A, OSM, CLIC5, ATXN7, TNFSF13, PRDM1, PLP2, FCHO2, YTHDC1, ATF7IP, HAVCR2, MARCKS, RPS6KA3, BIRC3, HPGD, GYPC, CD3E, JUNB, CPM, IL13RA1, C3, CD84, PTPN22, SRPK2, HEXIM1, MYCBP2, CPVL, RPL31, ARF6, SLA2, NOP56, STOM, SMC3, FDX1, MYOF, SYK, HMGB2, SYNGR2, SMAD7, CHD8, HEXB, NKG7, PTPRC, PHF3, PRDX5, RPS28, DRAM2, PCM1, HSPD1, CEBPB, RNASET2, KLF12, TYROBP, MS4A1, RMDN3, SRSF11, CD69, CD6, ALDH2, LIME1, ITGAM, CALM2, ILF3, BCL11B, PHC3, PYCARD, KLHDC8B, PSTPIP2, CCNT1, RORA, NFKBIA, NACA2, ROCK1, MLLT6, TGFB1, ATOX1, PIK3CD, SPN, S100A6, ZC3HAV1, ACP5, TYMP, CXCL11, DPP7, PRKDC, CCDC50, SPEN, IRF7, GPR171, ZBTB1, RWDD1, RPL21, DOCK8, SAT1, SLCO2B1, SUN2, CYFIP2, LILRB4, PHAX, VEZF1, TNRC6A, CLIC4, NABP1, LRRK2, PPT1, MEF2A, MBNL1, YY1, ID2, CDKN1B, PRDX1, STAT4, SETD2, RPLP2, IFIT2, ADSS2, RPL10A, CD81, ZNF800, JUND, ITGA1, PPP1R12A, GRAP2, DHX9, DENND2D, CD300LF, ABCA1, TBCC, SELL, RPL41, LAT, M6PR, CTSB, TAF15, RAB13, PARP8, CSTA, PCBD1, DPP4, GTF2A1, CST7, CCR1, STK10, CNN2, ANXA2, HELZ, ZNF644, ERV3-1, HACD4, OGA, HIF1A, F13A1, ITK, FYTTD1, CCDC69, STAT1, HBB, ATP2B4, PRKX, THUMPD1, APOBEC3H, RPL13A, SLAMF1, KIF2A, SLC31A2, CBX3, CYTH1, RAB27A, DIAPH1, C1QC, GPNMB, CXCL9, FAR1, ANKRD12, NAMPT, TIGIT, OTULIN, BCAT1, APP, SERF2, DYRK2, CNOT6L, ARRDC3, PIK3AP1, TNFAIP8, MOSPD2, GZMM, NPM1, BCLAF1, PLTP, CTSZ, HBEGF, TREM2, RPL36AL, ITGAX, CD36, FBL, JCHAIN, APOBEC3C, ITGB1, S1PR1, IER5, CENPF, MGST2, BRD4, HSP90B1, RASA2, RPS18, SORT1, ALOX5AP, CANX, CORO1A, CHCHD6, CACYBP, REST, TPP1, NEK6, ISY1, SQSTM1, PSIP1, CHIT1, DHRS7, TMEM263, ARHGAP4, KLRB1, RPL18A, CD79B, GOLGA4, CIB1, RABGAP1L, CALM1, HUWE1, CCDC82, TACC1, ANKFY1, APOC1, RPS25, SETX, CD83, TENT5C, CD274, ATP6AP1, LNPEP, FUCA1, NOSIP, AP2S1, MAPKAPK2, CDC42SE2, LTB, SLC7A7, SMNDC1, SNX2, FLII, RILPL2, PYHIN1, CMC1, SLA, RYBP, KLRD1, SERP1, RBM27, DR1, KAT6A, LTA4H, HERC1, TAGAP, CREG1, AP1B1, TSPAN3, TFEC, SOD2, SESN3, DDX46, BHLHE40, DDX6, SF1, RIPK2, CD52, RPL23, PLEKHB2, BCAS2, HSP90AA1, FUS, DUSP5, IFNG, MNDA, SMC1A, IDO1, LAMTOR2, SLTM, PSENEN, RAB35, SDC2, STK17A, TXLNG, P2RY10, VRK1, DBF4, ANKRD11, RRBP1, CAPZB, PDLIM2, TOB2, CD5, NIPBL, PRF1, ETS1, RPS23, TMEM181, SLAMF9, TPT1, IQGAP2, MYH9, SLC11A1, APOC4, CCDC88C, BHLHE41, PRCP, ADD3, SRSF3, WAC, GBP2, DPYSL2, ATP6V1D, PSAP, RPL11, REXO2, CD163, IRF8, LACTB, THEMIS, LPIN1, ACSL1, PRRC2B, CCR6, SPART, SNRPB, RIF1, HCK, SYF2, PXDC1, LARP7, BUB3, USP47, CYFIP1, RSRC1, CSTB, SPTY2D1, MS4A7, KAT2B, CCL18, LRRC8C, TOB1, IFNGR2, G3BP2, CRTAM, ARHGEF1, PLCG1, VPS29, CASP3, KMT2E, OSBPL11, ARHGEF3, N4BP1, IER3, RBM47, USP9X, MSL2, GIMAP7, JMY, HVCN1, CSF2RB, DNAJC1, CD59, ERP29, HSPA8, NR3C1, CD3D, YWHAE, CLEC12A, KYNU, SS18L2, SLC43A3, PLEKHO1, OTULINL, SERBP1, KDM5A, TNIK, APOBEC3G, PIK3R1, NCOA2, TIA1, SPATA13, RPS19, AKNA, TCF4, RARRES1, SPOCK2, PCYOX1, CALM3, PLAUR, NPC2, CCR5, LSM7, KLRC1, PLA2G2D, OLFML3, CP, CLEC4A, SCARB2, GNG2, PREX1, S100A9, SSR4, TM6SF1, ARL11, HMGB1, SPINK2, CAPZA2, CDK2AP2, DNAJC10, EMILIN2, RNF13, DNAJB6, CALR, CDKN1A, KLF3, NINJ1, FGR, ARFGEF1, CDC14A, FGD3, CD93, RAC1, HDAC1, SORL1, ATP13A3, GOLM2, SYNE2, CASP1, NFE2L2, BASP1, N4BP2L2, CLTA, CNIH4, SLC15A3, YIPF5, MATR3, IL1B, SUCNR1, LCP1, LBR, GSTP1, TXNDC17, CREBRF, ATF3, CNPY3, CTSS, TGM2, ITM2B, CPD, TAGLN2, CCND3, CAMP, DRAM1, RBM25, IFI16, SOS1, BCL2A1, IL6R, LGALS3, NR1D2, IL2RB, HNRNPC, ZEB2, NAB1, S100A4, CLIC2, SIRAL2, RPSA, TNFSF10, PUM2, SYNRG, ALDH1A1, AOAH, C3AR1, PTMA, TUBA1B, SNX10, DOCK2, PPP4R3A, RPL27, ABHD12, TNFRSF1A, IFI6, SMCHD1, RPL5, PCNA, CHD3, CD48, QKI, KIAA0040, RHOA, UBA52, CD3G, DPYD, AKAP13, DBI, TNFRSF25, PHIP, IDH1, CLDND1, FAS, EGLN3, TNFRSF21, MT-CO2, SH2D2A, NDFIP1, SMAP1, ZNF148, SYTL2, PLXDC2, GPRIN3, USP1, MEF2C, LXN, BLTP1, PRELID1, NOP53, FYN, RPL3, PFKFB3, IFI30, RSL24D1, SCIMP, BLVRB, GRK3, CLU, FOSB, TMBIM6, PRKCH, CLEC2B, ALCAM, GRINA, FMNL1, PLEK, ADA, PRSS57, IPCEF1, SPI1, CCL5, ARID4A, GZMB, TNFAIP3, PIP4K2A, TMEM123, AKR1A1, MOB1A, ZFP36L1, RNASE6, TLK1, LGALS3BP, ABLIM1, RPS6, KLF4, GNG10, CELF2, ACTN4, USP34, NCF1, EVL, CAMK4, FGFR1OP2, DUSP1, IVNS1ABP, ANXA5, CAB39, S100A11, TBC1D9, CD40, TXN, ADAP2, ADAM9, BRI3, AMD1, CXCR4, CCDC88A, RBM8A, ATP6V0A1, TSC22D3, TESC, NUCB2, TIMP1, BATF, CYLD, VPS13A, ATP6V0B, GNPTAB, LPXN, ANP32E, DAPK1, JAK1, GPX1, CTCF, PTPN4, GAPDH, ALAS1, CBLB, ACAP1, MAPK1, TMPO, RPS20, ORAI1, SH3BGRL3, SLC2A6, TMEM50A, SDF4, TSPYL1, MPZL1, SENP6, SELENOS, ASAH1, TSPO, MAN1A2, CPEB4, CD7, HEBP1, SEMA4A, PLA2G15, SNRPD1, RGS2, FUBP1, HNRNPA0, PGD, UBR5, HSPH1, FUOM, RNH1, STK17B, FN1, ZMYND11, VIM, CTBS, MSR1, HEXA, SNRK, MRPS6, RGS1, LIMD2, RASGEF1B, MAN2B1, RBM33, WIPF1, ITGAL, CTSW, GRB2, CD2, ARRB2, GPR84, SERPING1, HSBP1, LGMN, FBXO33, VAT1, PGGHG, RPL39, TRAF3IP3, LMNA, CSF1R, NAAA, CALHM6, HIVEP1, PITPNC1, RPL26, STK38, MZB1, IFI44L, HNRNPM, SMPDL3A, AREG, HNRNPA3, SLC38A1, GTF3C1, SEC14L1, C2, SYTL3, FCGR1A, RPL14, SLFN5, IL1RN, RTN4, ANXA4, WNK1, IL4R, BIN2, EGR1, GSTO1, FNBP1, RSF1, G0S2, ADA2, SOAT1, PPP2R5C, RBM26, PRPF38B, RB1, RAPGEF6, CYTIP, BRD2, ELK4, GZMA, C1QA, RPL37A, GDI2, SLC2A3, ANXA6, TNF, TMSB10, PKIB, SH2D1A, LYN, OPTN, SMARCE1, PRP4K, GSAP, SERPINB1, HERPUD1, SLU7, RPS21, RPS16, HNRNPR, HNRNPLL, FCER1A, DCAF5, FCGR2B, PLD3, CASP8AP2, RPS4X, ARHGAP9, BTK, LY6E, MIER1, S1PR4, YWHAQ, ACIN1, KCNA3, PNRC2, GPR174, PPIG, GZMH, SPTAN1, MARK2, ARAP2, SMC5, SRSF6, ATP6V1G1, CASP8, CEMIP2, SNRNP25, HTATSF1, EPB41L2, TNFRSF1B, APOL2, CLEC7A, MGST3, RPS24, GNLY, RSRC2, TNRC6B, LAMP2, LCP2, KDM2A, RNF167, SLAMF6, GRN, LIPA, ZNF292, LITAF, SMAP2, RAB31, SERPINB9, SCN1B, KLRK1, EIF4B, CREM, FCER1G, RPL28, ANP32B, SUPT5H, STK26, HIVEP2, TMEM71, RPL6, EEF1G, ARHGAP45, PSMB5, LRP1, CD302, EPC1, C5AR1, APOBEC3A, EREG, ECM1, ITM2C, LPCAT2, FXYD5, IFITM1, CD27, THRAP3, MPP7, CDK17, ELL2, PSTPIP1, GPR34, LRRC25, STAP1, EED, ARID5B, NOP58, PTGS2, TERF2IP, SKAP1, RPL32, LYST, CD8A, CTDSPL2, RPL9, TTC39C, NCF2, DHX36, MX1, ERN1, IL2RG, RPL35A, LAP3, FABP4, FYB1, CD8B, CCND2, PPP1CC, ARHGAP18, TGFBI, TNFSF13B, WAPL, RSBN1, TPST2, GNPDA1, MRC1, ATG3, CD14, RPS13, HNRNPUL1, NUCB1, NFATC2, CD74, RPL15, CTSA, HNRNPH3, ALDH3A2, RGS10, DDX39A, CPQ, PAFAH1B1, IL2RA, GABARAP, ATM, PEA15, REV3L, TLR4, KMT2A, ADAMDEC1, FTH1
